Paper: PMC8550856
Gene lists read by software from the paper's tables and supplementary files (Rummagene). Names were converted to human gene symbols, whatever the organism studied; row order is not kept.

Column: CIN2021-9210050.nxml--Function; CIN2021-9210050.nxml--TSO_vs
Caption: ****  Wilcoxon rank-sum test on F1–F13 with Dim = 1000FunctionF1F2F3F4F5F6F7F8F9F10F11F12F13
Genes (10): F7, F2, F12, F10, F8, F9, ATP5PF, F5, F3, F11
